Gene lists read by software from the paper's tables and supplementary files (Rummagene). Names were converted to human gene symbols, whatever the organism studied; row order is not kept.

Genes (6): ME1 DMPK DR1 TPM2 CNBP ME2
Column: fnut-09-857698.nxml--Unnamed_0
Caption: contents in phase 1 and phase 2 formulas were highly variable for most minerals (**Table 2**)  Average macromineral and trace mineral concentrations in phase 1 and phase 2 infant formulas popularly marketed in BrazilME1ME2NC1NC2NN1NN2DM1DM2DA1DA2

Paper: PMC9096439
